Source: Rummagene, which extracts columns of genes from supplementary tables. Genes are given as human symbols even where the study used another organism, and not in the table's order.

Genes (9): YWHAZ LIF AREG IL6 ACTB HAS2 STAT3 TNFAIP6 GAPDH
Column: 41598_2018_Article_29874.nxml--Gene_symbol
Caption: cDNAs encoding pri-miRNAs and mRNAs were amplified using specific forward and reverse primers (Table **1**)  Genes and specific primer sequences used in quantitative RT-PCRACTBAREGGAPDHHAS2IL6LIFpri-miR-21STAT3TNFAIP6YWHAZ

Paper: PMC6070548
